Paper: PMC4561487
Source: Rummagene, which extracts columns of genes from supplementary tables. Genes are given as human symbols even where the study used another organism, and not in the table's order.

Column: supp_gr.184671.114_Supp_Tables.xlsx-S1_HT-SELEX_TFs_selected-TF
Caption: Supplemental Material
Genes (208): MEIS1, MSX2, HOXC12, FOXP3, CENPB, HOXD12, HMX2, PAX1, ETV3, EGR3, SOX9, RUNX3, HESX1, ISX, POU4F3, TEAD4, EOMES, EGR1, EVX2, HOXC11, FOXI1, POU3F3, CDX1, POU4F1, ZNF740, PAX5, ETS1, LBX2, NRL, ZBTB7A, GABPA, YY2, BARHL2, ETV4, DLX5, BCL6B, FOXO6, EGR2, LMX1A, ELK4, LHX6, HOXA1, PAX2, RAX, ETV2, SHOX, HMBOX1, HOXC10, SNAI2, NKX6-1, POU3F2, KLF16, PAX9, ONECUT2, ZSCAN4, ELF5, ZBTB7C, ZBTB7B, ZNF410, FOXC1, HOXC13, POU3F4, NKX6-2, SPI1, ERF, VSX2, ZIC4, TBR1, HOXB13, HOXB3, ETV5, HOXD8, MEOX1, TCF7L1, FOXB1, ESRRA, PDX1, RUNX2, DLX4, SPIB, POU1F1, GBX1, ETV1, MYBL1, ETV6, RHOXF1, SP3, ZNF784, TBX20, FEV, TBX15, MEIS3, POU6F2, SCRT1, GLIS1, NKX2-3, ZIC1, ELF1, BSX, MNX1, POU4F2, PITX1, LHX9, MIXL1, GCM2, TBX21, HOXA10, EN1, ONECUT1, OTX2, DPRX, CUX2, KLF14, FOXL1, MGA, ALX3, FLI1, FOXO4, EVX1, MEOX2, LMX1B, GSX2, NKX2-8, TBX5, SP8, POU2F1, GCM1, DMBX1, ISL2, CUX1, EN2, LHX2, VAX1, ZBTB18, PAX4, HOXB2, FOXO1, NKX3-2, MAFK, DLX6, MYBL2, ESRRB, ERG, GLI2, FOXJ2, ZKSCAN3, SPDEF, ONECUT3, GATA3, GATA4, PAX6, TBX2, HMX3, ESX1, EMX1, CDX2, GATA5, FOXD2, YY1, MSX1, GSX1, NR4A2, ELF3, NR2F1, TBX4, POU5F1B, CTCF, IRF5, ZNF524, ELK1, RAX2, VAX2, GLIS2, KLF13, SP4, HOXB5, LEF1, FOXO3, POU2F3, GSC2, HIC2, ZNF75A, HMX1, NOTO, PRRX1, GBX2, DLX3, UNCX, PITX3, OTX1, POU3F1, HOXA13, VENTX, SCRT2, ESRRG, EMX2, TEAD1, EGR4, FOXD3, TBX1, HOXD11, FOXC2, BARX1, ZNF143, SP1, GSC, TEAD3, VSX1

Column: supp_gr.184671.114_Supp_Tables.xlsx-S2_ChIP-seq_TFs_selected-TF; supp_gr.184671.114_Supp_Tables.xlsx-S3_BSs-Average_number_of_binding_sites_detected_in_each_of_the_bound_sequences_using_different_FIMO_cutoffs_excluding_the_core_motif
Caption: Supplemental Material
Genes (56): FOXG1, E2F2, MNT, ZBTB7B, E2F7, CREB3L4, DBP, YY1, DLX1, CTCF, EHF, RARG, ETV4, ETS2, SP1, NFAT5, ASCL2, TP73, RFX2, MYBL2, GLI2, HNF4A, GLI3, BARHL1, KLF5, ATOH1, TFAP2A, HOXA2, RFX1, NR2F2, MYC, ATF5, KLF3, RFX5, CLOCK, GMEB2, FEV, TCF7L2, LHX2, RXRA, TBX3, ESR1, E2F4, E2F8, MEF2C, SP2, TEAD2, ESRRA, NR2F1, NFE2L2, GATA4, FOXD2, SP3, GATA1, HOXA13, ELF1
